Paper: PMC8481288
Gene lists read by software from the paper's tables and supplementary files (Rummagene). Names were converted to human gene symbols, whatever the organism studied; row order is not kept.

Column: 41389_2021_349_MOESM2_ESM.docx-0-Gene_Name
Caption: reported previously [7]; Primers were designed according to reference [28] and listed in Table **S1**  Supplementary Tables
Genes (32): VCAM1, CXCL3, CD274, PAX6, MMP1, FCGR1A, CXCL10, TUBA1C, SMN1, AFP, MMP9, DNMT3B, BAX, GATA4, VEGFA, DNMT1, CXCL1, CCL3, DNMT3A, DAZL, CSF2, ICAM4, CCL5, DNMT3L, TLR4, TET2, MME, TET1, MMP3, GAPDH, IL6, CXCL5
